Paper: PMC8164820
Source: Rummagene, which extracts columns of genes from supplementary tables. Genes are given as human symbols even where the study used another organism, and not in the table's order.

Column: 13287_2021_2388_MOESM12_ESM.xlsx-Sheet1-Gene_Symbol
Caption: with D-ASCs; these RNAs were all upregulated in Y-ASCs, compared with O-ASCs (Data S9, S**10**)  Additional file 12: Data S10. Differentially expressed mRNAs between D-ASCs, O-ASCs and Y-ASCs
Genes (35): ANKRD33B CCN2 CDON CHCHD10 CPE CXCL8 DACT1 EYA4 FRMPD1 GADD45B GADD45G IDO1 IER3 IGFBP7 KRTAP1-5 LBP LIF MGP MMP3 OSR1 P4HA3 PTCHD4 QPRT RASD1 RRAD RUMY3 SAT1 SCD SLC2A2 SMOX STEAP4 STON2 TNC USP53 ZNF385B

Column: 13287_2021_2388_MOESM4_ESM.xlsx-158116338587420311-Gene_Symbol
Caption: all three groups (n = 3) were illustrated using hierarchical clustering heat maps (Fig. **2**)  Additional file 4: Data S2. Differentially expressed mRNAs between O-ASCs and Y-ASCs
Genes (526): ABCA10 ABCA6 ABCA8 ABCC2 ABCG1 ACAT2 ACER2 ACSS3 ACTA2 ADA2 ADAM19 ADAMTS4 ADD3 ADH1B ADIRF AGBL3 AGTR1 AKAP19 AKR1C1 AKR1C2 AKR1C3 ALCAM ALDOC ANGPTL4 ANK2 ANKRD29 ANKRD33B ANKRD65 ANO3 APCDD1L APOC1 APOD APOE APOL1 APOL3 APOL4 ARHGEF3 ASL ASPA ASPN ATF3 ATP8B4 AURKB BCL2A1 BEND5 BEX2 BHLHE40 BMP2 BMP4 BMP6 BMPER BRINP1 C11orf96 C1orf115 C2 C5 CA13 CALCRL CARD16 CATSPERT CBR3 CBS CBX7 CCDC102B CCDC68 CCDC80 CCL13 CCL3 CCN2 CCN5 CCZ1B CD36 CDC50B CDCA8 CDH13 CDKN2A CDON CEP72 CFD CFI CHAC1 CHCHD10 CHI3L1 CHI3L2 CHL1 CHMP1B CHRDL1 CHST15 CHSY3 CIDEB CILP CIT CKB CLDN11 CLDN7 CLEC14A CLEC3B CLU CLYBL COL13A1 COL25A1 COL4A1 COL5A3 COL6A6 COL8A2 COXFA4L2 CPB1 CPE CPVL CPXM2 CSGALNACT1 CSRNP1 CTH CXCL12 CXCL14 CXCL8 CXCR4 CYBB DACT1 DCXR DDB2 DDIT4 DDIT4L DEMA1 DENND2A DHCR7 DMKN DMRT2 DNAH12 DNALI1 DPP4 DUSP1 DUSP4 DYNC1I1 DYRK3 EDNRA EGR1 EIF4EBP1 ELAPOR2 ELL3 ENPEP EPHA3 EPHA5 EVA1C EYA4 F10 F3 FABP3 FABP5 FADS1 FADS2 FAM131B FAM162B FAT3 FAXDC2 FBLN7 FBXL8 FDPS FER1L6 FGF5 FGFBP3 FGL2 FILIP1 FLRT3 FNDC1 FOS FOXL1 FPGT-TNNI3K FRMD3 FRMPD1 FXYD6 GADD45B GADD45G GALNT15 GALNT16 GALNT18 GBP2 GCAT GDF15 GLT8D2 GMFG GPC3 GPC4 GPC6 GPCPD1 GPR162 GPR183 GPRASP1 GPRC5B GPRC5C GRAP GRAPL GRIA1 GRTP1 GSTM5 GTSE1 GUCY1A2 GVQW3 GZF1 H1-3 H2BC9 H3C6 H3C7 H4C6 HACD1 HAPLN3 HASPIN HBA2 HBEGF HCLS1 HES1 HES6 HFE HGF HILPDA HJURP HLA-F HOXA3 HOXA5 HOXC5 HSPA12B HSPA2 HSPA4L HTR2A HUNK ID3 ID4 IDI1 IDO1 IER2 IER3 IFI30 IFIT1 IFIT2 IFIT3 IGFBP2 IGFBP5 IGFBP6 IGFBP7 IGSF10 IL17RD IL1RN IL33 IL36R INSIG1 IQCK IQGAP3 ITGA10 ITGA2 ITGA9 ITGB8 ITIH5 ITPR1 ITPRIP JUN JUNB KBTBD8 KCNE4 KCNK1 KCNMB4 KCTD15 KDR KIAA1217 KIF26B KLF10 KLHL23 KRTAP1-5 LAMA1 LBP LCP1 LGI2 LGMN LIF LMO3 LOC112268342 LRIG3 LRP8 LRRC2 LRRN4CL LVRN MAP1LC3C MAP7 MCAM MCTP1 MECOM MEOX2 MFAP5 MFSD2A MGP MICA MKI67 MLLT11 MMAB MMP1 MMP11 MMP16 MMP3 MNS1 MOXD1 MRNIP MRPL23 MSMO1 MTHFD2 MVD MYC MYEF2 MYO1F NAV2 NDNF NEDD9 NEIL3 NETO2 NFKBIZ NIBAN3 NINJ2 NKX3-1 NMB NME5 NOCT NOVA1 NPTX1 NR2F2 NR4A3 OAS1 OAS3 OLFM2 OLFML2A OR1J2 OSBPL3 OSBPL6 OSR1 OSR2 P4HA3 PAX8 PCDH12 PCSK1 PCSK9 PCYT2 PDE1A PECAM1 PEG3 PGM5 PHKG1 PHLDA1 PHOSPHO2 PI16 PID1 PIP4K2C PKDCC PKMYT1 PLA2G5 PLAAT4 PLCB4 PLCG2 PLEK2 PLEKHA2 PLEKHG3 PLEKHG4 PLXDC2 PMAIP1 PML PNMA2 PNMA8A PNMA8B PNP PODN PODXL PODXL2 POSTN PPL PPP1R15A PPP1R3G PREX1 PRKAR2B PRSS12 PRSS23 PRSS35 PSG1 PSG5 PTCHD4 PTGER4 PTGFR PTGIS PTGS2 PTHLH PTP4A1 PTPN22 QPRT RAB27B RANBP17 RARRES1 RASD1 RASL12 RASSF2 RASSF5 RCAN1 RCAN2 RDH10 RDH5 RGN RGPD2 RGS16 RGS2 RGS4 RHBDL1 RHOB RHOU RNF122 RNF152 RNF175 RNF212 ROM1 ROR2 RPS10-NUDT3 RRAD RRAGD RSAD2 RUMY3 RUNX2 S100A10 SAMHD1 SAT1 SCARA3 SCD SCG2 SCRG1 SDCBP2 SDF2L1 SDK1 SEC11C SECTM1 SEL1L3 SELENOP SEMA3C SEMA3E SEMA5A SERF1A SERPINB2 SERPINB7 SGIP1 SGK1 SGO1 SH2D5 SIPA1L3 SLC16A14 SLC1A2 SLC1A4 SLC26A11 SLC2A2 SLC38A1 SLC6A15 SLC7A11 SLC7A14 SLC7A2 SLC9A9 SLITRK4 SMIM11 SMOX SNCAIP SNCG SNX10 SPATA22 SPP1 SSPN ST3GAL5 ST3GAL6 STAC STARD4 STC1 STEAP4 STON2 STXBP6 SULF2 SVIL SYNE2 SYT14 TAC1 TACC3 TCEA3 TEK TES TEX14 TGFB2 TGFBI TGFBR3 THBD TINAGL1 TIPARP TM4SF1 TMEM100 TMEM132B TMEM140 TNC TNFRSF10A TNFRSF11B TNFSF10 TNNC2 TRABD2A TRIB1 TRIB2 TRIB3 TRIM6 TSGA10 TSPAN12 TXNIP UPK3BL1 USP44 USP53 VIT WARS1 WNT11 WNT2 YPEL4 ZFP36 ZNF285 ZNF385B ZNF396 ZNF415 ZNF436 ZNF442 ZNF483 ZNF559-ZNF177 ZNF589 ZNF883 ZNG1F ZP3
